Source: Rummagene, which extracts columns of genes from supplementary tables. Genes are given as human symbols even where the study used another organism, and not in the table's order.

Genes (5): ABO, F11, F2, F5, FGG
Column: v1.xml-Table_1-Unnamed_1

Paper: PMC4715510
